Paper: PMC7579711
Gene lists read by software from the paper's tables and supplementary files (Rummagene). Names were converted to human gene symbols, whatever the organism studied; row order is not kept.

Column: JCMM-24-11680-s006.xlsx-DEmRNA-Ensembl_Gene_ID
Caption: 32 miRNAs and 981 mRNAs (P < .05 and fold change > 1.2; Table **S2**)  Table S2  Click here for additional data file
Genes (892): AADAT, ABCB6, ABCC2, ABHD4, ABI3, ABR, ABRACL, ACAD10, ACADM, ACAT2, ACER3, ACSL3, ACTA2, ACTMAP, ACYP1, ADAM28, ADAMTS2, ADAMTSL3, ADAP2, ADGRB2, ADHFE1, ADI1, ADPRHL1, ADRA2A, AGPAT5, AHI1, AIF1, AK7, ALDH3A1, ALDOA, ALOX5AP, ALPP, AMDHD2, AMFR, ANKZF1, ANTXR1, AOC3, AP3M1, APAF1, APBA3, APOBEC2, APOBR, APOE, ARGLU1, ARHGAP11A, ARHGAP25, ARHGAP33, ARHGAP4, ARHGAP9, ARHGEF11, ARHGEF2, ARHGEF7, ARID5A, ARL4C, ARL6IP6, ARMCX3, ARMCX6, ARRB2, ARSJ, ASAP2, ASPM, ASPN, ASRGL1, ATG4A, ATP7B, B4GALNT1, B4GALNT3, B4GALT7, BARD1, BBS4, BHLHE41, BLCAP, BMP7, BNIP3, BOK, BRD2, BST1, BTAF1, BTBD3, BTG2, BTK, C1QA, C1QB, C1QC, C1orf162, C1orf54, C21orf58, C2CD4B, C3AR1, C8G, CA8, CACNA2D1, CACYBP, CAP2, CARD16, CASP8AP2, CASTOR2, CAVIN3, CBFA2T2, CBLN3, CBX2, CBX5, CCDC85B, CCDC88B, CCL17, CCN4, CCNE2, CCNL1, CCNQ, CCP110, CCR5, CCR7, CD14, CD1C, CD1D, CD2, CD209, CD247, CD27, CD300A, CD37, CD3D, CD4, CD40, CD5, CD53, CD58, CD6, CD74, CD79A, CD79B, CD82, CD84, CD86, CDC25A, CDC42EP1, CDC5L, CDC7, CDH4, CDK5R1, CDK5RAP2, CENPF, CENPQ, CEP85, CERCAM, CH25H, CHAMP1, CHD1L, CHGA, CHIT1, CHN1, CHORDC1, CIB2, CILP2, CLDN1, CLEC10A, CLEC11A, CLEC2B, CLEC4A, CLEC7A, CLK2, CLMN, CLSPN, CMTM3, CMTM4, CNIH2, CNR1, CNTNAP2, COBL, COL10A1, COL14A1, COL1A1, COL3A1, COL5A3, COL6A3, COL8A2, COPZ2, COQ8B, CORO1A, COX7A1, CPAP, CPSF7, CPXM1, CREB3L4, CREBZF, CRISPLD2, CRMP1, CSE1L, CSF1, CSF1R, CST7, CTHRC1, CTPS1, CTSC, CTSK, CUL4A, CXCR4, CYBB, CYP11A1, CYP1B1, CYP26B1, CYP4F11, CYTH4, CYTIP, DARS2, DCBLD1, DCLRE1A, DCUN1D2, DDC, DDX39B, DDX59, DEF6, DENND1C, DENND2A, DENND4B, DEPP1, DERL3, DGCR6L, DICER1, DNAJA4, DNAJC6, DNASE2, DNTTIP1, DOCK2, DOK2, DOK3, DPP9, DPT, DPY19L3, DTL, DUSP3, DUSP5, DYRK1B, E2F2, EAF2, EDEM3, EDRF1, EFHC1, EFNB1, EGFL6, EGLN1, EHD3, EHD4, EID2, EIF4A1, EMB, EMILIN1, ENDOD1, ENHO, ENOSF1, ENTPD1, ENTPD2, EPB41L2, EPHB1, EPHB4, ERBB2, ETV6, EVI2A, EVI2B, EXO1, EXOSC8, F13A1, F2, F2RL3, FADS1, FAM111B, FAM161A, FAM167A, FAM168B, FAM3C, FAM89B, FANCA, FANCC, FANCE, FANCI, FANCL, FAR2, FASN, FCER1G, FCGR2A, FCGR2B, FCGR3A, FCGRT, FCMR, FDPS, FERMT3, FGF18, FGL2, FH, FILIP1L, FLNC, FLVCR1, FMO1, FMO3, FOLR2, FOXP3, FRMD6, FRZB, FTSJ1, FUT8, FXYD4, FXYD5, GAL, GALK2, GALNT10, GAS7, GASK1B, GATAD2B, GGT5, GHITM, GIMAP4, GJA5, GK5, GKAP1, GLIS3, GMFG, GMIP, GNA15, GNG4, GNG7, GNMT, GON7, GPATCH2, GPC2, GPC4, GPER1, GPI, GPR132, GPR137B, GPR183, GPR34, GSE1, GSR, GTF2A1, GUCY1A1, GUCY1B1, GXYLT1, GXYLT2, GZMK, GZMM, HAVCR1, HAVCR2, HCK, HCLS1, HCN2, HCST, HEBP1, HELLS, HEPACAM2, HEPH, HERPUD1, HEY1, HHATL, HIF3A, HLA-DMA, HLA-DMB, HLA-DPA1, HMOX2, HNRNPA2B1, HNRNPH3, HOMER3, HP1BP3, HSD17B14, HSP90AA1, HSPA1A, HSPD1, HTRA1, HTRA3, IDI1, IDNK, IFFO1, IFI27L2, IFNAR2, IFNGR2, IGFBP1, IGFBP4, IGLL5, IGSF6, IL13RA1, IL16, IL1R1, IL2RA, IL32, IL4R, IL7R, ILF2, IMPA1, INA, INHA, INPP5D, INSM1, INTS3, INTS7, IPO9, IQSEC2, IRAG1, IRF5, IRF8, IRS2, ISLR, ITGA11, ITGA3, ITGB2, ITGBL1, ITLN2, JAML, JARID2, JCHAIN, JRK, KANK4, KANSL1L, KAT6B, KATNBL1, KAZALD1, KCND3, KCNK5, KCTD17, KCTD3, KCTD9, KDELR3, KDM5D, KHDC4, KIAA1549, KIF14, KIF15, KIF18A, KIF19, KIF20B, KIF21A, KIF5C, KLC1, KLF16, KLHL29, KLHL42, KLHL5, KLRB1, KMT5C, KNTC1, KYAT1, KYNU, L3HYPDH, LAIR1, LAMP1, LAMP2, LAPTM5, LAT2, LBR, LCP1, LCP2, LDAF1, LEF1, LGI3, LIMCH1, LIMD2, LIMK1, LIN9, LMCD1, LOXL1, LPAR6, LPCAT2, LPGAT1, LPXN, LRP11, LRP5, LRP8, LRRC15, LRRC25, LRRC59, LSM10, LSP1, LST1, LTB, LUM, LURAP1L, LY6G5B, LY75, LY86, LYL1, LYN, LYSMD1, LZTR1, MAFG, MAGEH1, MAL2, MALT1, MAN2B1, MAOB, MAP3K21, MAPKAPK3, MARCHF2, MARK1, MCF2L, MCM3, MCM8, MCRIP1, MDC1, MDM4, MEIS2, METRNL, MFAP2, MFNG, MGAT1, MIA3, MICOS13, MID2, MILR1, MLLT3, MMP11, MMP19, MMP2, MMP7, MMUT, MNDA, MOAP1, MOSPD1, MOXD1, MPEG1, MPND, MRPL54, MS4A4A, MS4A6A, MSH2, MTG1, MTMR9, MUCL1, MXRA5, MYDGF, MYLK, MYO1F, MYO5A, MYO7A, MZB1, MZT1, N4BP2, NAGA, NAGLU, NAT1, NCBP3, NCF4, NCKAP1L, NCKAP5L, NDUFAF4, NEK3, NEURL1, NFIB, NHLRC2, NIBAN1, NLRP3, NMB, NOP56, NOPCHAP1, NOTCH2, NPL, NPM2, NR4A1, NRCAM, NRN1, NSD2, NT5DC3, NT5M, NUCKS1, NUMBL, NUP153, NVL, OBSL1, OCIAD2, ODAD2, ODC1, OPN3, ORAI2, ORC1, OSMR, OTUD6B, P3H3, PALD1, PAPLN, PARP1, PARVG, PBX1, PCED1B, PCID2, PCNA, PCP4L1, PCSK2, PCTP, PDGFC, PDGFRA, PDP1, PDPN, PDZD11, PDZD2, PEMT, PHETA2, PIBF1, PIK3CD, PIK3IP1, PILRA, PIP4K2A, PIP5K1C, PIR, PKN2, PLA2G15, PLAT, PLAU, PLEKHA6, PLEKHF1, PLEKHG1, PLEKHO1, PLEKHO2, PLPP4, PLPPR3, PLXNC1, PM20D2, PMP22, PNISR, PODN, POLR2A, POM121, PON1, POSTN, PPIC, PPM1M, PPP1R15B, PPP2R5B, PRAF2, PRB4, PRDM1, PRDX1, PRDX6, PRICKLE2, PRKAB2, PRKCH, PROSER3, PROX1, PRPF3, PRR15, PRRX1, PSTPIP1, PTCH1, PTGFR, PTPN6, PTPN7, PXDN, PXMP2, RAB32, RAB34, RAB3B, RAB9A, RABL2A, RAC2, RAD54L, RAP2C, RARRES1, RARRES2, RASAL3, RB1, RBM12B, RBM14, RBM25, RBM26, RBM39, RCBTB2, RCOR1, RCOR3, RDX, REEP1, REEP2, REXO5, RGS1, RGS10, RGS14, RGS19, RGS5, RHBDF2, RHOC, RHOQ, RIF1, RIN3, RMI1, RNASE1, RNASE6, RNF130, RNF157, RNF217, RO60, RPRD1B, RPS6KA4, RUNDC3A, RUNX1, RUNX2, S100A1, S100B, SAMD5, SAMSN1, SASH3, SCAF4, SCARF2, SCCPDH, SCD, SCG2, SCG3, SCML1, SDK2, SEC23B, SELENOM, SELPLG, SERPINF1, SFPQ, SFRP2, SFRP4, SGCE, SH3BGRL3, SHFL, SHTN1, SIGLEC10, SIPA1, SKAP1, SKP2, SLA, SLAMF6, SLAMF8, SLC10A3, SLC16A2, SLC24A3, SLC25A43, SLC26A1, SLC2A13, SLC35F2, SLC36A4, SLC38A5, SLC39A13, SLC9A9, SMAD9, SMC2, SMC3, SMC4, SMIM10, SMIM3, SNAP25, SNRPB, SNRPE, SNX10, SNX16, SNX18, SOX11, SOX13, SPARC, SPATS2L, SPI1, SPINK4, SPRYD7, SPSB1, SRI, SRPX2, SRSF11, SRXN1, SSC5D, SSPN, STAB1, STAC3, STAP2, STEAP1, STEAP2, STK17B, SUCO, SUGCT, SULF1, SUN1, SYP, SYT1, TAF1A, TAF5, TAGLN, TALDO1, TANGO2, TARBP1, TBC1D25, TBC1D9, TBX3, TBXAS1, TCERG1, TFDP1, TGFB3, TGFBR3, TGIF1, THBS1, THBS2, THBS4, THY1, TIGD1, TIPE2, TJP2, TLCD4, TLCD5, TMEM101, TMEM106A, TMEM119, TMEM143, TMEM156, TMEM198, TMEM204, TMEM254, TMEM67, TMIGD3, TMPO, TMSB15A, TNFRSF12A, TNFRSF17, TNFSF12, TNFSF13B, TNKS, TNNC2, TP73, TPP2, TPR, TPST2, TRADD, TREM2, TRIM66, TRPM2, TSPAN17, TSPAN33, TSPAN5, TSPYL4, TTC21B, TTC32, TTI1, TTLL7, TUBGCP3, TUSC1, TUSC3, TUT4, TWF2, TXN, TXNRD1, TYMS, TYROBP, UCHL5, UCN3, UNC119B, UNKL, UPP1, USP1, USP40, USP49, USP9Y, VAMP8, VARS2, VASN, VAV1, VCAM1, VDAC2, VDR, VGF, VNN2, VOPP1, VSIG10, VTN, WAS, WDR35, WDR62, WDR76, WFDC3, WIPF1, WNT11, WNT2, WNT7B, WNT9A, WTIP, XYLT2, YOD1, ZBED6, ZC3H11A, ZC3H14, ZC3H6, ZC3HAV1L, ZCCHC3, ZDBF2, ZDHHC24, ZFC3H1, ZKSCAN8, ZNF229, ZNF274, ZNF326, ZNF33A, ZNF367, ZNF385A, ZNF507, ZNF544, ZNF675, ZNF711, ZNF789

Column: JCMM-24-11680-s006.xlsx-DEmRNA-Gene_Symbol
Caption: 32 miRNAs and 981 mRNAs (P < .05 and fold change > 1.2; Table **S2**)  Table S2  Click here for additional data file
Genes (894): AADAT, ABCB6, ABCC2, ABHD4, ABI3, ABR, ABRACL, ACAD10, ACADM, ACAT2, ACER3, ACSL3, ACTA2, ACTMAP, ACYP1, ADAM28, ADAMTS2, ADAMTSL3, ADAP2, ADGRB2, ADHFE1, ADI1, ADPRHL1, ADRA2A, AGPAT5, AHI1, AIF1, AK7, ALDH3A1, ALDOA, ALOX5AP, ALPP, AMDHD2, AMFR, ANKZF1, ANTXR1, AOC3, AP3M1, APAF1, APBA3, APOBEC2, APOBR, APOE, ARGLU1, ARHGAP11A, ARHGAP25, ARHGAP33, ARHGAP4, ARHGAP9, ARHGEF11, ARHGEF2, ARHGEF7, ARID5A, ARL4C, ARL6IP6, ARMCX3, ARMCX6, ARRB2, ARSJ, ASAP2, ASPM, ASPN, ASRGL1, ATG4A, ATP7B, B4GALNT1, B4GALNT3, B4GALT7, BARD1, BBS4, BHLHE41, BLCAP, BMP7, BNIP3, BOK, BRD2, BST1, BTAF1, BTBD3, BTBD8, BTG2, BTK, C1QA, C1QB, C1QC, C1orf162, C1orf54, C21orf58, C2CD4B, C3AR1, C8G, CA8, CACNA2D1, CACYBP, CAP2, CARD16, CASP8AP2, CASTOR2, CAVIN3, CBFA2T2, CBLN3, CBX2, CBX5, CCDC85B, CCDC88B, CCL17, CCN4, CCNE2, CCNL1, CCNQ, CCP110, CCR5, CCR7, CD14, CD1C, CD1D, CD2, CD209, CD247, CD27, CD300A, CD37, CD3D, CD4, CD40, CD5, CD53, CD58, CD6, CD74, CD79A, CD79B, CD82, CD84, CD86, CDC25A, CDC42EP1, CDC5L, CDC7, CDH4, CDK5R1, CDK5RAP2, CENPF, CENPQ, CEP85, CERCAM, CH25H, CHAMP1, CHD1L, CHGA, CHIT1, CHN1, CHORDC1, CIB2, CILP2, CLDN1, CLEC10A, CLEC11A, CLEC2B, CLEC4A, CLEC7A, CLK2, CLMN, CLSPN, CMTM3, CMTM4, CNIH2, CNR1, CNTNAP2, COBL, COL10A1, COL14A1, COL1A1, COL3A1, COL5A3, COL6A3, COL8A2, COPZ2, COQ8B, CORO1A, COX7A1, CPAP, CPSF7, CPXM1, CREB3L4, CREBZF, CRISPLD2, CRMP1, CSE1L, CSF1, CSF1R, CST7, CTHRC1, CTPS1, CTSC, CTSK, CUL4A, CXCR4, CYBB, CYP11A1, CYP1B1, CYP26B1, CYP4F11, CYTH4, CYTIP, DARS2, DCBLD1, DCLRE1A, DCUN1D2, DDC, DDX39B, DDX59, DEF6, DENND1C, DENND2A, DENND4B, DEPP1, DERL3, DGCR6L, DICER1, DNAJA4, DNAJC6, DNASE2, DNTTIP1, DOCK2, DOK2, DOK3, DPP9, DPT, DPY19L3, DTL, DUSP3, DUSP5, DYRK1B, E2F2, EAF2, EDEM3, EDRF1, EFHC1, EFNB1, EGFL6, EGLN1, EHD3, EHD4, EID2, EIF4A1, EMB, EMILIN1, ENDOD1, ENHO, ENOSF1, ENTPD1, ENTPD2, EPB41L2, EPHB1, EPHB4, ERBB2, ETV6, EVI2A, EVI2B, EXO1, EXOSC8, F13A1, F2, F2RL3, FADS1, FAM111B, FAM161A, FAM167A, FAM168B, FAM3C, FAM89B, FANCA, FANCC, FANCE, FANCI, FANCL, FAR2, FASN, FCER1G, FCGR2A, FCGR2B, FCGR3A, FCGRT, FCMR, FDPS, FERMT3, FGF18, FGL2, FH, FILIP1L, FLNC, FLVCR1, FMO1, FMO3, FOLR2, FOXP3, FRMD6, FRZB, FTSJ1, FUT8, FXYD4, FXYD5, GAL, GALK2, GALNT10, GAS7, GASK1B, GATAD2B, GGT5, GHITM, GIMAP4, GJA5, GK5, GKAP1, GLIS3, GMFG, GMIP, GNA15, GNG4, GNG7, GNMT, GON7, GPATCH2, GPC2, GPC4, GPER1, GPI, GPR132, GPR137B, GPR183, GPR34, GSE1, GSR, GTF2A1, GUCY1A1, GUCY1B1, GXYLT1, GXYLT2, GZMK, GZMM, HAVCR1, HAVCR2, HCK, HCLS1, HCN2, HCST, HEBP1, HELLS, HEPACAM2, HEPH, HERPUD1, HEY1, HHATL, HIF3A, HLA-DMA, HLA-DMB, HLA-DPA1, HMOX2, HNRNPA2B1, HNRNPH3, HOMER3, HP1BP3, HSD17B14, HSP90AA1, HSPA1A, HSPD1, HTRA1, HTRA3, IDI1, IDNK, IFFO1, IFI27L2, IFNAR2, IFNGR2, IGFBP1, IGFBP4, IGLL5, IGSF6, IL13RA1, IL16, IL1R1, IL2RA, IL32, IL4R, IL7R, ILF2, IMPA1, INA, INHA, INPP5D, INSM1, INTS3, INTS7, IPO9, IQSEC2, IRAG1, IRF5, IRF8, IRS2, ISLR, ITGA11, ITGA3, ITGB2, ITGBL1, ITLN2, JAML, JARID2, JCHAIN, JRK, KANK4, KANSL1L, KAT6B, KATNBL1, KAZALD1, KCND3, KCNK5, KCTD17, KCTD3, KCTD9, KDELR3, KDM5D, KHDC4, KIAA1549, KIF14, KIF15, KIF18A, KIF19, KIF20B, KIF21A, KIF5C, KLC1, KLF16, KLHL29, KLHL42, KLHL5, KLRB1, KMT5C, KNTC1, KYAT1, KYNU, L3HYPDH, LAIR1, LAMP1, LAMP2, LAPTM5, LAT2, LBR, LCP1, LCP2, LDAF1, LEF1, LGI3, LIMCH1, LIMD2, LIMK1, LIN9, LMCD1, LOXL1, LPAR6, LPCAT2, LPGAT1, LPXN, LRP11, LRP5, LRP8, LRRC15, LRRC25, LRRC59, LSM10, LSP1, LST1, LTB, LUM, LURAP1L, LY6G5B, LY75, LY86, LYL1, LYN, LYSMD1, LZTR1, MAFG, MAGEH1, MAL2, MALT1, MAN2B1, MAOB, MAP3K21, MAPKAPK3, MARCHF2, MARK1, MCF2L, MCM3, MCM8, MCRIP1, MDC1, MDM4, MEIS2, METRNL, MFAP2, MFNG, MGAT1, MIA3, MICOS13, MID2, MILR1, MLLT3, MMP11, MMP19, MMP2, MMP7, MMUT, MNDA, MOAP1, MOSPD1, MOXD1, MPEG1, MPND, MRPL54, MS4A4A, MS4A6A, MSH2, MTG1, MTMR9, MUCL1, MXRA5, MYDGF, MYLK, MYO1F, MYO5A, MYO7A, MZB1, MZT1, N4BP2, NAGA, NAGLU, NAT1, NCBP3, NCF4, NCKAP1L, NCKAP5L, NCOR2, NDUFAF4, NEK3, NEURL1, NFIB, NHLRC2, NIBAN1, NLRP3, NMB, NOP56, NOPCHAP1, NOTCH2, NPL, NPM2, NR4A1, NRCAM, NRN1, NSD2, NT5DC3, NT5M, NUCKS1, NUMBL, NUP153, NVL, OBSL1, OCIAD2, ODAD2, ODC1, OPN3, ORAI2, ORC1, OSMR, OTUD6B, P3H3, PALD1, PAPLN, PARP1, PARVG, PBX1, PCED1B, PCID2, PCNA, PCP4L1, PCSK2, PCTP, PDGFC, PDGFRA, PDP1, PDPN, PDZD11, PDZD2, PEMT, PHETA2, PIBF1, PIK3CD, PIK3IP1, PILRA, PIP4K2A, PIP5K1C, PIR, PKN2, PLA2G15, PLAT, PLAU, PLEKHA6, PLEKHF1, PLEKHG1, PLEKHO1, PLEKHO2, PLPP4, PLPPR3, PLXNC1, PM20D2, PMP22, PNISR, PODN, POLR2A, POM121, PON1, POSTN, PPIC, PPM1M, PPP1R15B, PPP2R5B, PRAF2, PRB4, PRDM1, PRDX1, PRDX6, PRICKLE2, PRICKLE4, PRKAB2, PRKCH, PROSER3, PROX1, PRPF3, PRR15, PRRX1, PSTPIP1, PTCH1, PTGFR, PTPN6, PTPN7, PXDN, PXMP2, RAB32, RAB34, RAB3B, RAB9A, RABL2A, RAC2, RAD54L, RAP2C, RARRES1, RARRES2, RASAL3, RB1, RBM12B, RBM14, RBM25, RBM26, RBM39, RCBTB2, RCOR1, RCOR3, RDX, REEP1, REEP2, RGS1, RGS10, RGS14, RGS19, RGS5, RHBDF2, RHOC, RHOQ, RIF1, RIN3, RMI1, RNASE1, RNASE6, RNF130, RNF157, RNF217, RO60, RPRD1B, RPS6KA4, RUNDC3A, RUNX1, RUNX2, S100A1, S100B, SAMD5, SAMSN1, SASH3, SCAF4, SCARF2, SCCPDH, SCD, SCG2, SCG3, SCML1, SDK2, SEC23B, SELENOM, SELPLG, SERPINF1, SFPQ, SFRP2, SFRP4, SGCE, SH3BGRL3, SHFL, SHTN1, SIGLEC10, SIPA1, SKAP1, SKP2, SLA, SLAMF6, SLAMF8, SLC10A3, SLC16A2, SLC24A3, SLC25A43, SLC26A1, SLC2A13, SLC35F2, SLC36A4, SLC38A5, SLC39A13, SLC9A9, SMAD9, SMC2, SMC3, SMC4, SMIM10, SMIM3, SNAP25, SNRPB, SNRPE, SNX10, SNX16, SNX18, SOX11, SOX13, SPARC, SPATS2L, SPI1, SPINK4, SPRYD7, SPSB1, SRI, SRPX2, SRSF11, SRXN1, SSC5D, SSPN, STAB1, STAC3, STAP2, STEAP1, STEAP2, STK17B, SUCO, SUGCT, SULF1, SUN1, SYP, SYT1, TAF1A, TAF5, TAGLN, TALDO1, TANGO2, TARBP1, TBC1D25, TBC1D9, TBX3, TBXAS1, TCERG1, TFDP1, TGFB3, TGFBR3, TGIF1, THBS1, THBS2, THBS4, THY1, TIGD1, TIPE2, TJP2, TLCD4, TLCD5, TMEM101, TMEM106A, TMEM119, TMEM143, TMEM156, TMEM198, TMEM204, TMEM254, TMEM67, TMIGD3, TMPO, TMSB15A, TNFRSF12A, TNFRSF17, TNFSF12, TNFSF13B, TNKS, TNNC2, TP73, TPP2, TPR, TPST2, TRADD, TREM2, TRIM66, TRPM2, TSPAN17, TSPAN33, TSPAN5, TSPYL4, TTC21B, TTC32, TTI1, TTLL7, TUBGCP3, TUSC1, TUSC3, TUT4, TWF2, TXN, TXNRD1, TYMS, TYROBP, UCHL5, UCN3, UNC119B, UNKL, UPP1, USP1, USP40, USP49, USP9Y, VAMP8, VARS2, VASN, VAV1, VCAM1, VDAC2, VDR, VGF, VNN2, VOPP1, VSIG10, VTN, WAS, WDR35, WDR62, WDR76, WFDC3, WIPF1, WNT11, WNT2, WNT7B, WNT9A, WTIP, XYLT2, YOD1, ZBED6, ZC3H11A, ZC3H14, ZC3H6, ZC3HAV1L, ZCCHC3, ZDBF2, ZDHHC24, ZFC3H1, ZKSCAN8, ZNF229, ZNF274, ZNF326, ZNF33A, ZNF367, ZNF385A, ZNF507, ZNF544, ZNF675, ZNF711, ZNF789

Column: JCMM-24-11680.nxml--Ensembl_Gene_ID; JCMM-24-11680.nxml--Gene_Symbol
Caption: Patients with LUAD (n = **3**)  Top 5 up‐regulated and down‐regulated mRNAsALDH3A1INHAUCN3SCG2VGFNAGATANGO2C19orf70APBA3PIP5K1C
Genes (10): ALDH3A1, APBA3, INHA, MICOS13, NAGA, PIP5K1C, SCG2, TANGO2, UCN3, VGF
